Gene lists read by software from the paper's tables and supplementary files (Rummagene). Names were converted to human gene symbols, whatever the organism studied; row order is not kept.

Genes (5): RYR2, KCNH2, ANK2, SCN5A, KCNQ1
Column: v1.xml-Table_1-Gene; v1.xml-Table_2-Gene; v1.xml-Table_3-Gene

Paper: PMC2746955
